Paper: PMC4464939
Source: Rummagene, which extracts columns of genes from supplementary tables. Genes are given as human symbols even where the study used another organism, and not in the table's order.

Column: v1.xml-Table_1-Genesymbol
Genes (30): SATB2, ZNF366, ZIM3, NEUROG1, NR1H4, ZNF219, CTCFL, MYOG, HOXC9, CTCF, SOX5, TSHZ3, ZNF786, WT1, ESR2, HOXC10, MIER2, HOXA10, PPARG, ZNF184, TADA2A, TCF7L2, STAT5A, BACC1, HOXD10, MYB, PITX2, ZNF625, MYPOP, HOXA9
